Source: Rummagene, which extracts columns of genes from supplementary tables. Genes are given as human symbols even where the study used another organism, and not in the table's order.

Genes (7): AIF1 BAX DDIT3 HSPA5 KDR NRP1 VEGFA
Column: CroatMedJ_66_0115.nxml-Table_1-Genes

Paper: PMC12093123
